Paper: PMC7899466
Source: Rummagene, which extracts columns of genes from supplementary tables. Genes are given as human symbols even where the study used another organism, and not in the table's order.

Column: nihpp-rs244150v1.nxml--Soluble_Marker
Caption: (Extended Data Figure 1) and we measured signal intensity of phosphoproteins within each population (**Extended Data Table 5**)  Cytokines LevelsIL-6MCP-1HGFIL-1RAIP-10IL-2RMIGIL-8FGF-basicIL-13MIP-1bIL-15EGFIL-1aIFN-gIFN-aIL-3IL-2IL-4IL-1bG-CSFRANTESIL-17AVEGFIL-17FIL-9TNFaIL-10IL-12EOTAXINMIP-1aGM-CSFIL-5IL-7IL-22
Genes (20): IL15, IL17F, CCL2, IL17A, EGF, IL13, CXCL10, IL9, IL22, IL10, IL2, CXCL9, IL3, IL7, IL5, CCL5, HGF, IL4, VEGFA, IL6
